Gene lists read by software from the paper's tables and supplementary files (Rummagene). Names were converted to human gene symbols, whatever the organism studied; row order is not kept.

Genes (5): SESN2, STAG1, STAG3, SCRN3, STAG2
Column: fpubh-13-1412480.nxml-Table_3-Unnamed_0

Paper: PMC11975913
